Paper: PMC11260618
Source: Rummagene, which extracts columns of genes from supplementary tables. Genes are given as human symbols even where the study used another organism, and not in the table's order.

Column: DataSheet_1.pdf-4-FZR1; DataSheet_1.pdf-4-ENSG00000105325
Genes (8): BSCL2, CHRNA9, KRAS, LPCAT2, MNS1, TAP1, TGOLN2, USP7
